Paper: PMC10674590
Gene lists read by software from the paper's tables and supplementary files (Rummagene). Names were converted to human gene symbols, whatever the organism studied; row order is not kept.

Column: vetsci-10-00654.nxml--P114
Caption: CMT-U27 cell lines, respectively, were identified (Figure 4A,B,C,D and Figure 5A,B,C). Table 2 and **Table 3**  The list of genes for the CMT-U27 cell line treated with Doxorubicin and biological processesGenesAHNAKBMP2CALD1CDH2COL1A2CTGFCTNNB1DSC2EGFRESR1FN1FOXC2GNG11IL1RNILKJAG1KRT14LOC488818MITFMMP2MMP3MMP9NODALPDGFRBPTP4A1RGS2SERPINE1SNAI1SPP1STEAP1TCF3TFPI2TGFB1TGFB3TIMP1TSPAN13VIM
Genes (40): TIMP1, ITGA5, RGS2, MITF, TGFB3, TMEM132A, TCF3, ERBB3, COL3A1, WNT5A, RAC1, JAG1, SNAI2, PTP4A1, FN1, ITGAV, NUDT13, COL1A2, WNT5B, MAP1B, PLEK2, FOXC2, GSC, BMP1, TGFB1, COL5A2, EGFR, CCN2, TWIST1, OCLN, MMP3, ITGB1, STEAP1, TCF7L1, SPARC, SNAI1, ZEB2, CDH1, SERPINE1, VIM

Column: vetsci-10-00654.nxml--CMT-U27
Genes (36): COL1A2, SERPINE1, IL1RN, ESR1, VIM, MITF, PDGFRB, EGFR, ILK, GNG11, SNAI1, TGFB1, RGS2, SPP1, TIMP1, TCF3, FOXC2, CCN2, MMP2, CTNNB1, KRT14, CDH2, CALD1, TSPAN13, TFPI2, PTP4A1, MMP9, STEAP1, TGFB3, BMP2, DSC2, JAG1, MMP3, AHNAK, FN1, NODAL
